Source: Rummagene, which extracts columns of genes from supplementary tables. Genes are given as human symbols even where the study used another organism, and not in the table's order.

Genes (5): CNR1 CNR2 FAAH MGLL TRPV1
Column: JNC-169-0.nxml-TABLE_2-Unnamed_0

Genes (5): CNR1 FAAH GPLD1 MGLL TRPV1
Column: JNC-169-0-s001.pdf-2-Unnamed_0

Paper: PMC11808635
